Paper: PMC9908556
Source: Rummagene, which extracts columns of genes from supplementary tables. Genes are given as human symbols even where the study used another organism, and not in the table's order.

Column: 41586_2022_5556_MOESM7_ESM.xlsx-a_Module_5_genes-Supplementary_Table_6_Signature_Genes; 41586_2022_5556_MOESM7_ESM.xlsx-a_Module_5_genes-Unnamed_3; 41586_2022_5556_MOESM7_ESM.xlsx-a_Module_5_genes-Unnamed_6; 41586_2022_5556_MOESM7_ESM.xlsx-a_Module_5_genes-Unnamed_9
Caption: to define gene modules on the basis of correlation patterns across samples (Supplementary Table **6**)  Listing and GO analysis of HIV-DNA+ memory CD4 T cell signature genes. Gene modules 5 and 28 were defined and correlated with cell HIV DNA status using WGCNA as described in the Methods. a, Differential expression results of module 5 genes in each participant and for all participants combined. b, GO analysis of module 5 genes. c, Differential expression results of module 28 genes in each participant and for all of the participants combined. d, GO analysis of module 28 genes. Gene co-expression modules were identified using WGCNA v.1.7.0 with weighted Pearson correlation. GO enrichment analysis was performed in Enrichr using Fisher’s exact test with Benjamini–Hochberg multiple-testing correction
Genes (59): ANAPC4, ANKRD17, AP5Z1, ARHGAP25, ARPP19, ATP2B4, BRCA1, CASP8, CCAR2, CD69, CHID1, CHRNA10, CIT, CRY1, CTR9, DAAM1, DDX18, DIS3, DNM2, EIF2S3, ESYT1, FAU, FLG, G3BP2, GSK3B, H2AC11, HEATR3, HLA-B, HNRNPAB, IQGAP1, MIGA1, MTA1, NAXD, NCBP1, NEIL3, PCSK7, PHF20, PMM2, POLA2, PPARGC1B, RANBP9, RBSN, RNPS1, RPL18, RPS8, RSPO1, SCFD1, SLC2A3, SLC3A2, SLC9A8, SPDEF, SRM, STIM2, SYMPK, TBC1D31, TMF1, TRIM11, ZDHHC24, ZNF766

Column: 41586_2022_5556_MOESM7_ESM.xlsx-c_Module_28_genes-Supplementary_Table_6_Signature_Genes
Genes (80): ADSL, AGO1, ANKRD11, ARHGEF3, ARRB1, BHLHE40, CCAR1, CD164, CD2, CDC73, CFAP43, CNP, DDX27, DUSP2, DYNC2H1, EHMT1, GALNT7, GOLGA8B, GSTK1, GTF2I, HNRNPD, HNRNPLL, IMMT, INTS2, LARP1, LENG8, LMNA, LOC102724594, LRRFIP2, MACROH2A1, MAPKAPK3, MCM9, MPRIP, MYSM1, NCOA1, NFAT5, NLK, NMNAT3, NPHP3, NUP50, OTUD4, PAQR3, PELI1, PIAS1, PICALM, PRRC2A, RAD54L2, RBBP4, RBL2, RNF144A, RPL22, RPS23, RSF1, RSRP1, RTTN, SENP5, SENP7, SF3B1, SH3BGRL, SIPA1, SLX1A, SNW1, SRPK2, TAF1D, TAMALIN, TCHP, THUMPD1, TLN1, TPT1, TRA2B, TRIM37, USP19, USP34, VCL, VWA8, ZNF350, ZNF382, ZNF451, ZNF460, ZNF91

Column: 41586_2022_5556_MOESM7_ESM.xlsx-c_Module_28_genes-Unnamed_3; 41586_2022_5556_MOESM7_ESM.xlsx-c_Module_28_genes-Unnamed_6; 41586_2022_5556_MOESM7_ESM.xlsx-c_Module_28_genes-Unnamed_9
Genes (81): ADSL, AGO1, ANKRD11, ARHGEF3, ARRB1, BHLHE40, CCAR1, CD164, CD2, CDC73, CFAP43, CNP, DDX27, DUSP2, DYNC2H1, EHMT1, GALNT7, GOLGA8B, GSTK1, GTF2I, HNRNPD, HNRNPLL, IMMT, INTS2, LARP1, LENG8, LMNA, LOC102724594, LRRFIP2, MACROH2A1, MAPKAPK3, MCM9, MPRIP, MT-CO1, MYSM1, NCOA1, NFAT5, NLK, NMNAT3, NPHP3, NUP50, OTUD4, PAQR3, PELI1, PIAS1, PICALM, PRRC2A, RAD54L2, RBBP4, RBL2, RNF144A, RPL22, RPS23, RSF1, RSRP1, RTTN, SENP5, SENP7, SF3B1, SH3BGRL, SIPA1, SLX1A, SNW1, SRPK2, TAF1D, TAMALIN, TCHP, THUMPD1, TLN1, TPT1, TRA2B, TRIM37, USP19, USP34, VCL, VWA8, ZNF350, ZNF382, ZNF451, ZNF460, ZNF91

Column: 41586_2022_5556_MOESM6_ESM.xlsx-b_Galpha12_13_Signaling-Supplementary_Table_5_Pathway_Analysis; 41586_2022_5556_MOESM6_ESM.xlsx-b_Galpha12_13_Signaling-Unnamed_2
Caption: as biological replicates, we identified 2,776 differentially expressed genes (DEGs; absolute fold change > 1.**5**)  Pathway analysis of DEGs. a, Pathways derived from significant DEGs (defined by absolute fold change ≥ 2, P ≤ 0.01) from each participant that were shared and had concordant direction among all three participants. a, Summary of pathway z-scores and predicted direction of regulation across participants. b–g, Pathway genes that were differentially expressed in each participant for Gα12/13 signalling (b), NGF signalling (c), Th1 pathway (d), necroptosis signalling (e), dendritic cell maturation (f) and death receptor signalling (g). Significance of differential expression for each gene was calculated using Wald Test in GWB v.21.0.3 with Benjamini–Hochberg multiple-testing correction. Right-tailed Fisher’s exact test was used for statistical testing of pathway enrichment
Genes (37): AKT1, CDC42, CDH11, CDH13, CDH18, CDH2, CDH26, CDH6, ELP1, F2RL2, F2RL3, IKBKG, JUN, KRAS, LPAR2, LPAR6, MAP2K7, MAP3K5, MAPK1, MAPK9, MEF2A, MYL7, MYL9, PIK3C2B, PIK3C3, PIK3CA, PIK3CB, PIK3CD, PIK3CG, PIK3R3, PIK3R5, PTK2B, RAP1A, RAP2A, RHOA, VAV2, VAV3

Column: 41586_2022_5556_MOESM6_ESM.xlsx-c_NGF_Signaling-Supplementary_Table_5_Pathway_Analysis; 41586_2022_5556_MOESM6_ESM.xlsx-c_NGF_Signaling-Unnamed_2
Genes (32): AKT1, CDC42, CREB1, CRK, GRB2, IKBKG, KRAS, MAP3K12, MAP3K14, MAP3K5, MAP3K8, MAPK1, MAPK9, PDPK1, PIK3C2B, PIK3C3, PIK3CA, PIK3CB, PIK3CD, PIK3CG, PIK3R3, PIK3R5, PLCG1, RAP1A, RAP2A, RHOA, RHOG, RPS6KA1, SHC1, SMPD3, TRAF4, TRIO

Column: 41586_2022_5556_MOESM6_ESM.xlsx-d_Th1_Pathway-Supplementary_Table_5_Pathway_Analysis
Genes (31): CD3G, CD40LG, GATA3, GRB2, HLA-B, HLA-DPA1, HLA-DPB1, HLA-DQB1, HLA-DRA, IFNAR1, IFNG, IFNGR1, IL12RB2, IL6R, IRF1, JAK2, JAK3, KLRD1, LGALS9, NCSTN, NOTCH1, PIK3C2B, PIK3C3, PIK3CA, PIK3CB, PIK3CD, PIK3CG, PIK3R3, PIK3R5, PSEN1, STAT1

Column: 41586_2022_5556_MOESM6_ESM.xlsx-d_Th1_Pathway-Unnamed_2
Genes (32): CD3G, CD40LG, GATA3, GRB2, HLA-B, HLA-DPA1, HLA-DPB1, HLA-DQB1, HLA-DRA, IFNAR1, IFNG, IFNGR1, IL12RB2, IL6R, IRF1, JAK2, JAK3, KLRD1, LGALS9, LOC102723996, NCSTN, NOTCH1, PIK3C2B, PIK3C3, PIK3CA, PIK3CB, PIK3CD, PIK3CG, PIK3R3, PIK3R5, PSEN1, STAT1

Column: 41586_2022_5556_MOESM6_ESM.xlsx-e_Necroptosis_Signaling-Supplementary_Table_5_Pathway_Analysis; 41586_2022_5556_MOESM6_ESM.xlsx-e_Necroptosis_Signaling-Unnamed_2
Genes (35): BIRC2, BIRC3, CAMK2D, CAMK2G, CAPN2, CAPN3, CASP10, CFLAR, CYBB, CYLD, DNM1L, FKBP1A, GLUD1, GLUL, IFNAR1, IFNK, IKBKG, IRF3, MDM2, PPP3CC, PPP3R1, RBCK1, RBL1, RBL2, SLC25A6, STAT1, STAT2, TAB2, TIMM13, TNFRSF10B, TNFRSF1B, TOMM22, TOMM7, TSPO, VDAC2

Column: 41586_2022_5556_MOESM6_ESM.xlsx-f_Dendritic_Cell_Maturation-Supplementary_Table_5_Pathway_Analysis
Genes (40): AKT1, CCR7, CD1A, CD40LG, CD58, CD83, COL10A1, COL1A1, CREB1, ELP1, FSCN1, HLA-B, HLA-C, HLA-DQB1, HLA-DRA, HLA-F, IFNAR1, IKBKG, IL15, JAK2, MAP3K14, MAPK1, MAPK13, MAPK9, PIK3C2B, PIK3C3, PIK3CA, PIK3CB, PIK3CD, PIK3CG, PIK3R3, PIK3R5, PLCB2, PLCE1, PLCG1, PLCL1, RELB, STAT1, STAT2, TNFRSF1B

Column: 41586_2022_5556_MOESM6_ESM.xlsx-f_Dendritic_Cell_Maturation-Unnamed_2
Genes (41): AKT1, CCR7, CD1A, CD40LG, CD58, CD83, COL10A1, COL1A1, CREB1, ELP1, FCGR3A, FSCN1, HLA-B, HLA-C, HLA-DQB1, HLA-DRA, HLA-F, IFNAR1, IKBKG, IL15, JAK2, MAP3K14, MAPK1, MAPK13, MAPK9, PIK3C2B, PIK3C3, PIK3CA, PIK3CB, PIK3CD, PIK3CG, PIK3R3, PIK3R5, PLCB2, PLCE1, PLCG1, PLCL1, RELB, STAT1, STAT2, TNFRSF1B

Column: 41586_2022_5556_MOESM6_ESM.xlsx-g_Death_Receptor_Signaling-Supplementary_Table_5_Pathway_Analysis; 41586_2022_5556_MOESM6_ESM.xlsx-g_Death_Receptor_Signaling-Unnamed_2
Genes (25): BCL2, BID, BIRC2, BIRC3, CASP10, CASP2, CFLAR, CYCS, ELP1, HSPB1, IKBKG, MAP2K7, MAP3K14, MAP3K5, NAIP, PARP12, PARP16, PARP6, TANK, TBK1, TNFRSF10B, TNFRSF1B, TNKS, TNKS2, XIAP
